Paper: PMC7854528
Gene lists read by software from the paper's tables and supplementary files (Rummagene). Names were converted to human gene symbols, whatever the organism studied; row order is not kept.

Column: NIHMS1648848-supplement-1.xlsx-Supplementary_Table_1-gene
Caption: involving G-protein mediated signaling, ion transport, and neurotransmitter receptor signaling (Extended Data Fig. 2b–e, **Supplementary Table 1**)
Genes (382): ACOT11, ACTG1, ADAM10, ADAMTS16, ADAMTSL1, ADCY1, ADGRL2, AGBL1, AKAP7, ALS2, ANKRD30BL, ANKRD44, ANO4, APLP2, ARHGAP44, ARHGAP6, ARHGEF28, ARID1B, ASIC2, ATP8A1, ATXN7L3B, B3GAT1, BAG4, BAIAP2, BAZ2B, BCAP29, BCL11B, BCL2, BICC1, BNIP3, BRINP2, BRINP3, BTBD3, CACNA2D3, CACNG3, CADPS, CAMK1G, CAPS2, CARMIL2, CAV2, CCDC3, CCDC85A, CCK, CCN2, CDH11, CDH18, CDK18, CDR2, CEMIP, CEMIP2, CEP126, CHST1, CHST9, CHSY3, CLMP, CNGB1, CNTN3, CNTN4, CNTN6, COBL, COBLL1, COL24A1, COL6A1, COLGALT2, COLQ, CPLX2, CREB5, CRIM1, CSMD1, CSMD2, CTBP2, CTNNA2, CXXC4, CXXC5, CYP46A1, DCLK1, DENND11, DGKD, DGKG, DIP2A, DIRAS2, DISP2, DLC1, DLGAP4, DNAH6, DNAJC1, DOCK10, DOCK4, DOK6, DSCAML1, ECE1, EEPD1, EFNB2, EGR4, ELFN2, ENAH, ENTREP2, EPHA3, EPHB6, ERC1, EXOC3L2, FAM110B, FAM13A, FAM153A, FAM171A2, FASN, FBXO16, FKBP5, FKBP8, FLOT1, FOXO3, FOXP1, FRAS1, FSTL5, GALNT13, GALNT7, GALNTL6, GAREM1, GARNL3, GFRA2, GLCCI1, GLIS1, GMCL1, GMDS, GNAL, GPD2, GPX4, GRB10, GREB1L, GRID1, GRIK1, GRM1, GRM8, H1-10, HACD2, HCRTR2, HOMER1, HPCA, HPCAL1, HS3ST4, ID2, IDH3G, IGSF21, IL1RAPL1, IL1RAPL2, IL34, ILDR2, ITGA8, ITPK1, JAM3, JCAD, KCNAB1, KCNC2, KCNH1, KCNH7, KCNIP1, KCNIP2, KCNJ6, KCNQ3, KCTD1, KDM2B, KIAA0319, KIAA1217, KIF16B, KLHL3, KLHL32, KMT5B, KSR2, LAMP5, LDLRAD3, LMO7, LONRF1, LRRK1, LRTM1, LTBP4, LUZP2, LZTS1, MAOB, MARCKS, MATK, MCC, MCTP2, MEF2C, MEGF11, MEIS2, MFSD11, MOSMO, MPDZ, MRPS21, NACA, NAP1L5, NAPEPLD, NCK2, NEO1, NEUROD2, NEUROD6, NNAT, NR4A2, NREP, NRG1, NSMF, NT5DC3, NTNG2, NUAK1, NUDT4, NWD2, OPRM1, OXCT1, P4HB, PACSIN1, PALMD, PARM1, PARVB, PCDH11Y, PCSK5, PDE8B, PDZD2, PDZRN3, PID1, PIK3R1, PIP5K1B, PITPNC1, PKNOX2, PLCB1, PLCB4, PLCH1, PLD5, PLPPR1, PLPPR4, PLPPR5, PLS1, PLXNB1, PLXND1, PNMA6A, PNMA8A, PPFIBP1, PPM1E, PPP2R2B, PPP3CA, PRKCA, PRKCG, PRKG2, PRUNE2, PTPRB, PTPRN2, PTPRR, PTPRT, RAB27B, RAB3B, RAB3C, RAP1GDS1, RARB, RASA2, RASGRF1, RASGRF2, RASGRP1, RBMS3, RCAN2, REEP5, RFX2, RGMA, RGS12, RIMS3, RNF146, RNLS, ROBO1, ROCK2, RORA, RORB, RPS6KA5, RPS8, RPTOR, RTL8C, RTN4R, RUNX1T1, RYR3, SAMD3, SAMD4A, SCN8A, SDC3, SEMA3C, SEMA3D, SEMA3E, SEMA5A, SEMA5B, SERPINE2, SERPINI1, SEZ6, SEZ6L, SGCD, SGCZ, SGPL1, SGPP2, SH3RF3, SHC3, SLC12A2, SLC12A8, SLC1A1, SLC24A3, SLC25A27, SLC25A29, SLC39A10, SLC4A4, SLC4A8, SLC6A7, SLC8A1, SLC8B1, SLC9A7, SMYD2, SNCB, SNX25, SORBS2, SORCS1, SORCS2, SORCS3, SPECC1, SPEG, SPOCK1, SRGAP2C, SSBP3, ST3GAL1, ST6GAL1, ST8SIA5, STK38L, STMN1, STMN2, STXBP1, SULF1, SULT4A1, SYN2, SYNDIG1, SYT17, SYT4, SYTL2, TANC2, TBC1D32, TEAD1, TENM3, THOC3, THRB, TIMP2, TLE4, TLE5, TLL1, TLN2, TMEM117, TMEM145, TMEM158, TMEM38A, TMEM65, TMSB10, TMTC2, TOX, TPCN1, TPPP, TRERF1, TRPC1, TRPC4, TRPC6, TSHZ1, TSPOAP1, TUBA1B, TUBB2A, UHMK1, USP25, USP43, UTRN, VIPR1, VWA3A, WFS1, WIPF3, WWP1, YJEFN3, YPEL3, YWHAG, ZBTB16, ZBTB7C, ZFHX3, ZFP64, ZNF385D, ZNF462, ZNF804A

Column: NIHMS1648848-supplement-1.xlsx-Supplementary_Table_2-gene
Caption: involving G-protein mediated signaling, ion transport, and neurotransmitter receptor signaling (Extended Data Fig. 2b–e, **Supplementary Table 1**)
Genes (436): ABCA7, ACAP3, ACTN4, ACTR1A, ACVR2A, ADAM11, ADAP1, ADCY8, ADGRA1, ADGRB1, ADGRB2, ADGRB3, ADGRL2, ADGRV1, AGAP2, AGBL1, AGPAT1, AGRN, AKAP19, ALCAM, ANGPTL1, ANO3, AP2S1, ARFGAP1, ARHGAP18, ARHGDIA, ARHGEF25, ARL17B, ARPP19, ARPP21, ATP1B1, ATP2B2, ATP5MJ, ATP6V0B, ATXN7L3, B3GAT1, B3GAT2, BAIAP2, BBIP1, BCL11B, BCR, BEX3, BOD1L1, BRINP3, BRSK1, BRSK2, C1orf115, CA10, CABP1, CADM2, CADPS2, CAMK1D, CAMK2A, CAMK2B, CAMTA2, CAPS2, CCNI, CDH10, CDH12, CDH13, CDH18, CDH20, CDH8, CDIP1, CDK5R2, CDKL1, CDKN2D, CEND1, CHD5, CHGA, CHN2, CHRM2, CHRM3, CIRBP, CLDN11, CLIP3, CLSTN3, CLU, CNTN5, CNTN6, CNTNAP3B, COCH, CPLX1, CPLX2, CPNE5, CPNE7, CRACD, CRLF3, CSGALNACT1, CSMD1, CTNNA1, CTNNA3, CXXC5, DGKB, DGKZ, DHFR, DIRAS1, DLC1, DLG2, DLG4, DNAJC5, DOC2A, DOCK4, DOK6, DPP10, DPP7, DPYD, DRC2, DSE, DUSP8, DYNLL2, EEF1A2, EEF1D, EFHD2, EGFL7, ELAVL3, ENSA, ENTPD6, EPB42, EPHA5, EPHA7, EPHB6, ESRRG, ETV5, FAAH, FAM110B, FAM153A, FILIP1L, FSTL4, FTH1, FUT9, FXYD7, GAB1, GABRB1, GALNT17, GALNT9, GALNTL6, GMFB, GOLGA7B, GPC5, GPR75-ASB3, GRB14, GREB1L, GRID2, GRIN1, GRK2, GTF3C1, GUK1, H2AZ2, HNRNPH2, HNRNPL, HPCA, HS3ST2, HS3ST5, HS6ST3, HSD17B12, HTR2C, ICAM5, INF2, INPP4B, INTS1, IPCEF1, ITGA9, ITPR2, JUND, KANSL1L, KCNC2, KCNH5, KCNQ2, KCNQ5, KCNT2, KCTD17, KCTD8, KDM4B, KDM7A, KHDRBS2, KIF26B, KIFC2, KIRREL3, KNDC1, LDB2, LIMK1, LMO3, LMTK1, LRFN4, LRMDA, LRP4, LRRC4B, LRRC4C, LRRTM4, LSAMP, LUZP2, LZTS1, MAK, MALRD1, MAML2, MAMLD1, MAP2K1, MAPK11, MAPK3, MAPK8IP1, MAPK8IP3, MARCKS, MAST3, MAZ, MCHR2, MEF2C, MEF2D, MEIS2, MEIS3, MGAT3, MGST1, MMP17, MPPED1, MRPL41, MT-CO1, MT-CO2, MT-CO3, MT-CYB, MT-ND1, MT-ND2, MT-ND4, MT-ND4L, MTPN, MVD, N4BP2L2, NAIP, NAP1L3, NAT14, NCS1, NECTIN3, NELL1, NEURL1, NEUROD2, NFIX, NKAIN2, NOVA2, NOXA1, NPAS3, NPIPB11, NPTX1, NPTXR, NRG1, NRGN, NRP1, NRSN2, NRXN2, NRXN3, NSMF, NTM, NTNG1, NUCKS1, NUDT21, NWD2, OLFM2, OLFM3, P2RY14, PABPN1, PALLD, PAPPA2, PARG, PCDH11X, PCDH11Y, PCDH15, PCDH9, PCP4, PCSK5, PDE1A, PDE5A, PDE8A, PDXDC1, PDZD4, PER1, PHF11, PHYHIP, PIP4K2A, PLP1, PLPPR2, PLXDC2, PLXNA4, PNMA3, PODXL2, PPFIBP1, PPP1R9B, PPP2CB, PPP2R2B, PPP5C, PRKD1, PRP4K, PRPF19, PSD, PTCHD4, PTGR1, PTK2B, PTMS, PTPN13, PTPN5, PTPRD, PTPRN, PUS7L, PYGB, RAB11B, RAB3B, RAB40C, RALYL, RANGAP1, RAPH1, REDIC1, RELN, REV3L, RGS4, RGS6, RHBDD2, RHOBTB2, RNF111, ROBO1, ROBO2, RPH3A, RPL10, RPL21, RPL31, RPL41, RPL7, RPS14, RPS6KB2, RTL8C, RTN4RL1, RUNX1, SCN1A, SCN2B, SDC3, SEC24D, SEMA3C, SEMA5A, SEMA6B, SEMA6D, SET, SGTA, SH3GLB2, SHC2, SHISA7, SIRPA, SLC12A2, SLC17A7, SLC22A10, SLC25A29, SLC35F3, SLC44A5, SLC6A17, SLC6A7, SLC6A8, SLC7A5, SLC8A2, SLC9A6, SLIT2, SLIT3, SNRPN, SNTB2, SNTG2, SOD2, SPAG16, SPARCL1, SPDYE2, SPDYE3, SPDYE5, SPOCK1, SPOCK3, SPTBN2, SRCIN1, SRGAP1, SRGAP2, SRGAP2B, SRPK1, SRSF5, ST6GALNAC5, ST6GALNAC6, STK11, STRN4, SULT4A1, SUMO3, SYN1, SYN2, SYNGR3, SYNPO, SYT17, SYT4, TBC1D19, TCERG1L, TCF12, TCF24, TET3, TF, THRA, TIMP3, TLE4, TLL1, TMEM132D, TMEM59L, TMEM63B, TMSB10, TMTC2, TOLLIP, TOM1L1, TRHDE, TRPC6, TRPS1, TSPYL1, TSPYL2, TTYH3, TUBA1B, TUBA4A, TUBB4A, TUBB4B, UBE2M, UBE3A, UQCRB, USP11, VGF, VIPR1, VPS28, VWA8, VWC2L, WDR82, WFS1, XPO5, YWHAH, ZBTB7A, ZFPM2, ZMIZ2, ZNF133, ZNF316, ZNF385B, ZNF565, ZNF804A, ZNF804B, ZNG1E
